Source: Rummagene, which extracts columns of genes from supplementary tables. Genes are given as human symbols even where the study used another organism, and not in the table's order.

Genes (49): ADAM12, AKT1, APP, BRCA1, CDC42, CDH1, CDK1, CDKN2A, COPS5, CTNNB1, CUL1, EGFR, ESR1, EZH2, FMR1, FN1, GAPDH, GRB2, HIF1A, HSP90AA1, HSP90B1, HSPA8, JUN, KRAS, MTOR, MYC, NOTCH1, PCDHA10, PHB1, PIK3CA, PIK3R1, POLR2A, PTEN, RAB1A, RAB5A, RACK1, RUVBL1, SEC61A1, SIRT1, SMAD3, SMARCA4, SRC, SRSF1, TNF, TP53, UBA52, UBC, VCP, VEGFA
Column: CEJU-77-2023.279.R1.nxml-Table_5-CytoNCA

Genes (50): ACTG1, AKT1, APP, BRCA1, CCNA2, CDC42, CDH1, CDK1, CDKN2A, CREB1, CTNNB1, DICER1, EGFR, ESR1, EZH2, FBXW7, FGF2, FN1, FOXO3, GAPDH, GRB2, GSK3B, HIF1A, HSP90AA1, HSPA8, HTT, JUN, KAT2B, KRAS, MTOR, MYC, NFKBIA, NOTCH1, PIK3CA, PIK3R1, POLR2A, PTEN, RACK1, SIRT1, SMAD2, SMAD3, SMAD4, SMARCA4, SRC, TNF, TP53, UBA52, UBC, VCP, VEGFA
Column: CEJU-77-2023.279.R1.nxml-Table_5-Unnamed_2

Genes (50): AKT1, APP, BRCA1, CCNA2, CDC42, CDH1, CDK1, CDKN2A, CREB1, CTNNB1, DICER1, EFTUD2, EGFR, ESR1, EZH2, FN1, FOXO3, GAPDH, GRB2, GSK3B, H2BC21, HIF1A, HSP90AA1, HSPA8, JUN, KAT2B, KRAS, MTOR, MYC, NOTCH1, PABPC1, PIK3CA, PIK3R1, POLR2A, PTEN, RACK1, RPS3, RUVBL1, SIRT1, SMAD2, SMAD3, SMAD4, SMARCA4, SRC, TNF, TP53, UBA52, UBC, VCP, VEGFA
Column: CEJU-77-2023.279.R1.nxml-Table_5-Unnamed_4

Genes (50): AKT1, BRCA1, CCNA2, CDC42, CDH1, CDK1, CDK6, CDKN2A, CREB1, CTNNB1, DICER1, DNMT1, EGFR, ESR1, EZH2, FGF2, FN1, FOXO1, FOXO3, GAPDH, GRB2, GSK3B, HIF1A, HSP90AA1, HSPA8, JUN, KAT2B, KRAS, MCL1, MTOR, MYC, NFKBIA, NOTCH1, PIK3CA, PIK3R1, PTEN, PTGS2, RPS6KB1, SIRT1, SMAD2, SMAD3, SMAD4, SMARCA4, SRC, TGFB1, TNF, TP53, UBA52, UBC, VEGFA
Column: CEJU-77-2023.279.R1.nxml-Table_5-Unnamed_6

Genes (50): AKT1, BRCA1, CCNA2, CDC42, CDH1, CDK1, CDK6, CDKN2A, CREB1, CTNNB1, DICER1, DNMT1, EGFR, ESR1, EZH2, FGF2, FN1, FOXO1, FOXO3, GAPDH, GRB2, GSK3B, HIF1A, HSP90AA1, HSPA8, JUN, KAT2B, KRAS, MCL1, MTOR, MYC, NFKBIA, NOTCH1, PIK3CA, PIK3R1, PTEN, RACK1, RPS6KB1, SIRT1, SMAD2, SMAD3, SMAD4, SMARCA4, SP1, SRC, TNF, TP53, UBA52, UBC, VEGFA
Column: CEJU-77-2023.279.R1.nxml-Table_5-Unnamed_8

Genes (50): AIMP1, AKT1, CCT3, CCT6A, CCT8, CDH1, CDKN2A, CTNNB1, EEF1A1, EGFR, EIF3B, EIF3I, ESR1, GAPDH, HIF1A, HSP90AA1, HSPA8, JUN, KRAS, MTOR, MYC, NOTCH1, PA2G4, PSMD11, PSMD2, PSMD4, PTEN, RACK1, RAN, RPL12, RPL14, RPL27, RPL35A, RPL4, RPL6, RPL7A, RPL9, RPS2, RPS24, RPS3, RPS3A, RPS5, RPS8, RPSA, RUVBL1, SMAD4, SRC, TCP1, TP53, VEGFA
Column: CEJU-77-2023.279.R1.nxml-Table_5-Unnamed_10

Genes (50): AKT1, APP, BRCA1, CCNA2, CDC42, CDH1, CDK1, CDKN2A, CREB1, CTNNB1, DICER1, EFTUD2, EGFR, ESR1, EZH2, FN1, FOXO3, GAPDH, GRB2, GSK3B, H2BC21, HIF1A, HSP90AA1, HSPA8, JUN, KAT2B, KRAS, MTOR, MYC, NFKBIA, NOTCH1, PABPC1, PIK3CA, PIK3R1, POLR2A, PTEN, RACK1, RPS3, RUVBL1, SIRT1, SMAD2, SMAD3, SMAD4, SMARCA4, SRC, TNF, TP53, UBA52, UBC, VEGFA
Column: CEJU-77-2023.279.R1.nxml-Table_5-Unnamed_12

Genes (49): ADAM12, AKT1, APP, BRCA1, CDC42, CDH1, CDK1, CDKN2A, COPS5, CREB1, CTNNB1, CUL1, DICER1, EGFR, ESR1, EZH2, FN1, GAPDH, GRB2, GSK3B, H2BC21, HIF1A, HSP90AA1, HSPA8, JUN, KRAS, MTOR, MYC, NOTCH1, PABPC1, PIK3CA, PIK3R1, POLR2A, PTEN, RAB5A, RACK1, RUVBL1, SIRT1, SMAD3, SMAD4, SMARCA4, SRC, SRSF1, TNF, TP53, UBA52, UBC, VCP, VEGFA
Column: CEJU-77-2023.279.R1.nxml-Table_5-Unnamed_14

Genes (50): AKT1, AR, BDNF, CASP3, CCND1, CDH1, CDH2, CDK2, CDKN2A, CREB1, CTNNB1, DICER1, EGFR, EP300, ERBB2, ESR1, EZH2, FN1, FOXO3, GRB2, HDAC2, HIF1A, HNF4A, HRAS, HSP90AA1, IGF1, IL1B, IL6, JUN, KDR, KRAS, LRRK2, MAPK1, MAPK8, MTOR, MYC, NOTCH1, PPARG, PTEN, PTPN11, RHOA, SMAD2, SMAD3, SMAD4, SOX2, SRC, STAT1, STAT3, TP53, VEGFA
Column: CEJU-77-2023.279.R1.nxml-Table_6-CytoNCA

Genes (50): AKT1, ATM, CASP3, CCND1, CDH1, CDKN1A, CDKN2A, CREB1, CTNNB1, EGFR, EP300, ERBB2, ESR1, EZH2, FN1, FOXO3, GSK3B, HIF1A, HRAS, HSP90AA1, IGF1, IGF1R, IL1B, IL6, JUN, KDR, KIT, KRAS, MAPK1, MAPK14, MAPK8, MTOR, MYC, NFKBIA, NOTCH1, PIK3CA, PIK3R1, PPARG, PTEN, RHOA, SIRT1, SMAD2, SMAD3, SMAD4, SOX2, SRC, STAT1, STAT3, TP53, VEGFA
Column: CEJU-77-2023.279.R1.nxml-Table_6-Unnamed_2

Genes (50): AKT1, ATM, BCL2L1, CASP3, CCND1, CDH1, CDKN1A, CDKN2A, CREB1, CTNNB1, EGFR, EP300, ERBB2, ESR1, EZH2, FN1, FOXO3, GSK3B, HIF1A, HRAS, HSP90AA1, IGF1, IL1B, IL6, JUN, KIT, KRAS, MAPK1, MAPK14, MAPK8, MTOR, MYC, NFKBIA, NOTCH1, PIK3CA, PIK3R1, PPARG, PTEN, RHOA, SIRT1, SMAD2, SMAD3, SMAD4, SOX2, SRC, STAT1, STAT3, TLR4, TP53, VEGFA
Column: CEJU-77-2023.279.R1.nxml-Table_6-Unnamed_4; CEJU-77-2023.279.R1.nxml-Table_6-Unnamed_12

Genes (50): AKT1, BCL2L1, CASP3, CCND1, CDH1, CDKN1A, CDKN2A, CREB1, CTNNB1, EGFR, EP300, ERBB2, ESR1, EZH2, FN1, FOXO3, GSK3B, HIF1A, HRAS, HSP90AA1, IGF1, IGF1R, IL1B, IL6, JAK2, JUN, KIT, KRAS, MAPK1, MAPK14, MAPK8, MTOR, MYC, NOTCH1, PIK3CA, PIK3R1, PPARG, PTEN, PTGS2, RHOA, SIRT1, SMAD2, SMAD3, SMAD4, SOX2, SRC, STAT1, STAT3, TP53, VEGFA
Column: CEJU-77-2023.279.R1.nxml-Table_6-Unnamed_6

Genes (50): AKT1, ATM, BCL2L1, CASP3, CCND1, CDH1, CDKN2A, CREB1, CTNNB1, EGFR, EP300, ERBB2, ESR1, EZH2, FN1, FOXO3, GSK3B, HGF, HIF1A, HRAS, HSP90AA1, IGF1, IGF1R, IL1B, IL6, JUN, KDR, KIT, KRAS, MAPK1, MAPK14, MMP2, MTOR, MYC, NFKBIA, NOTCH1, PIK3CA, PPARG, PTEN, PTGS2, RHOA, SIRT1, SMAD3, SMAD4, SRC, STAT1, STAT3, TLR4, TP53, VEGFA
Column: CEJU-77-2023.279.R1.nxml-Table_6-Unnamed_8

Genes (50): AKT1, AR, ATM, BCL2L1, BCL2L11, CASP3, CASP8, CCND1, CDH1, CDKN1A, CDKN1B, CDKN2A, CTNNB1, EGFR, ERBB2, ESR1, FN1, FOXO3, HGF, HIF1A, HRAS, HSP90AA1, IGF1, IGF1R, IL1B, IL6, JUN, KDR, KRAS, MAPK1, MAPK8, MMP2, MTOR, MYC, NOTCH1, PPARG, PTEN, PTGS2, RHOA, SIRT1, SMAD2, SMAD3, SMAD4, SOX2, SRC, STAT1, STAT3, TGFB1, TP53, VEGFA
Column: CEJU-77-2023.279.R1.nxml-Table_6-Unnamed_10

Genes (50): AKT1, AR, ATM, BDNF, CASP3, CCND1, CDH1, CDH2, CDK2, CDKN2A, CREB1, CTNNB1, EGFR, EP300, ERBB2, ESR1, EZH2, FN1, FOXO3, GRB2, HDAC2, HIF1A, HRAS, HSP90AA1, IL1B, IL6, ITGB1, JUN, KRAS, MAPK1, MAPK14, MAPK8, MTOR, MYC, NOTCH1, PIK3CA, PPARG, PTEN, PTPN11, RHOA, SIRT1, SMAD2, SMAD3, SMAD4, SOX2, SRC, STAT1, STAT3, TP53, VEGFA
Column: CEJU-77-2023.279.R1.nxml-Table_6-Unnamed_14

Genes (19): AKT1, CDH1, CDKN2A, CTNNB1, EGFR, ESR1, GAPDH, HIF1A, HSP90AA1, HSPA8, JUN, KRAS, MTOR, MYC, NOTCH1, PTEN, SRC, TP53, VEGFA
Column: CEJU-77-2023.279.R1.nxml-Table_7-Low_grade

Genes (31): AKT1, CASP3, CCND1, CDH1, CDKN2A, CTNNB1, EGFR, ERBB2, ESR1, FN1, FOXO3, HIF1A, HRAS, HSP90AA1, IL1B, IL6, JUN, KRAS, MAPK1, MTOR, MYC, NOTCH1, PPARG, PTEN, RHOA, SMAD3, SMAD4, SRC, STAT3, TP53, VEGFA
Column: CEJU-77-2023.279.R1.nxml-Table_7-High_grade

Paper: PMC11921953
